Paper: PMC4972490
Source: Rummagene, which extracts columns of genes from supplementary tables. Genes are given as human symbols even where the study used another organism, and not in the table's order.

Column: v1.xml-Table_1-Direct_binding
Genes (7): ATM, PALB2, BRCA1, RAD51, CDK2, BRIP1, TOPBP1
